Paper: PMC10972622
Source: Rummagene, which extracts columns of genes from supplementary tables. Genes are given as human symbols even where the study used another organism, and not in the table's order.

Column: jciinsight-9-165826-s033.pdf-4-Gene_name
Genes (12): LTA, GAPDH, IL6, HSPA5, SLC5A1, ERN1, SLC5A2, ATF4, HSP90B1, TNF, XBP1, IL1B
